Gene lists read by software from the paper's tables and supplementary files (Rummagene). Names were converted to human gene symbols, whatever the organism studied; row order is not kept.

Genes (10): FLOT2, ABCG2, RPLP2, PEX7, PKP4, CPNE1, C3orf18, ZSWIM7, PIGG, ACTR1B
Column: nutrients-14-02177.nxml--Permutation
Caption: the PWAS analysis and the gene expressions in the TWAS analysis are shown in **Table 1**  Significant proteins or genes identified by PWAS and TWAS analysis for beverage consumptionENSG00000118777ENSG00000214078ENSG00000132589ENSG00000115073ENSG00000174227ENSG00000088543ENSG00000214941ENSG00000112357ENSG00000144283ENSG00000177600

Paper: PMC9143225
